Source: Rummagene, which extracts columns of genes from supplementary tables. Genes are given as human symbols even where the study used another organism, and not in the table's order.

Genes (5): TBP CD8A CD274 PTPRC RPL13A
Column: pone.0251080.s001.docx-0-Primers
Caption: All relevant data are within the paper except for the **S1 Table**  List of primers used in the study.(DOCX)  Click here for additional data file

Paper: PMC8101740
